Paper: PMC5140058
Gene lists read by software from the paper's tables and supplementary files (Rummagene). Names were converted to human gene symbols, whatever the organism studied; row order is not kept.

Column: pmed.1002136.s022.xlsx-S10_Table-Unnamed_17
Caption: study is provided in S5 Table; somatic mutation data are provided in S6 and **S10**  Somatic mutations (SNVs and indels) identified in pre- and post-treatment biopsies (n = 13).(XLSX)  Click here for additional data file
Genes (1987): SCRIB KBTBD2 TRPT1 ABCA5 LENG9 ERCC6L TNIP1 INMT LOX STAC2 SHROOM2 LRRC41 FAM53A KERA PPIG DNAH7 SKAP2 NUP210 PLPPR5 RANBP2 XYLT2 PRKAA1 TANC2 SLC26A4 USP1 PIAS4 SNX7 ALDH9A1 KYAT1 UBASH3A RINL PIN1 ACOXL PPP1R1B TBL3 VWA3B DUOX1 PARD6B LRPAP1 MGA PKN1 PAGE1 CRY2 DHX32 GALNT9 DOCK3 ALB HYOU1 SMAD4 NWD2 ZNF544 MANEA INHBE TOB2 SCN5A GARNL3 FN3K CSMD2 ADH1B BUB1B ZNF397 TPH1 TMEM65 TSPAN4 ZCCHC3 HIBCH SENP3 SHOC1 STX8 CTRC MAP10 UQCR10 LDLRAD4 KRTAP5-5 WNT3A COP1 ANKRD40 TSNARE1 RPL3L SLC16A5 ESR2 PLXNB3 SPMIP4 DLEC1 NRG1 ASXL3 MYH4 NR2F2 SH3PXD2B ADGRG4 EXD3 RASSF10 MAPK7 SIK1 ATP2A3 LRRC8E TCF25 FBXO28 ZNF451 HMCN2 BLM GLCCI1 RAG1 GOLM1 DSCAM OR51B6 RNF26 BAP1 SYNE2 DIAPH1 NARS2 RBFA FSIP2 MTBP KDM6A DVL1 MAML3 EIF4A3 INSR SPNS3 SZT2 ERLEC1 TRIML1 GRIK1 RPRD2 TUBD1 PHTF1 DDX50 DNAH10 AP5M1 SOX13 NR4A3 HROB KIAA0232 CYP4F3 HTR3A PHLDB1 PAG1 EML5 MACROD2 ZHX3 XKR4 PGGHG GALM SLC26A7 MAPKAPK5 AKAP12 BOC MAPK4 SEMA6D KCNK18 PPARA UPK2 IL4I1 OGDH ANKK1 UGP2 RAPSN ARNT2 MMP19 EML6 KCP ST3GAL2 TOGARAM1 CGAS CCDC136 ADAMTS12 NET1 CPAP CHKB C2CD2 NDEL1 KRT84 PDE6A SYT9 DNAH6 DPYSL4 SLC16A12 TAS2R7 MYH14 CNTNAP2 DPP9 ADAMTSL2 TDP1 QPCTL OR10R2 RRAGB TEK CFAP46 VWF ODAPH DOT1L PCDHB12 SEC14L6 FNDC1 HOXC12 SH2D2A EXOSC3 TMEM63A ARFGEF1 PCNT CMYA5 SLK DGKB SYT8 SPTLC2 ZGRF1 ZNF714 BTN3A1 OR2L8 ZBTB10 DUOXA1 AGO3 ARFGEF2 ZNF496 RBM6 POU6F2 HAGHL SCAI POM121L2 GYG2 SEMA4B SEC24A RABIF CCPG1 CCNG2 ANKRD11 NVL CLASP2 RBM3 ARMC7 PLA2G4E CPEB2 NEK8 OR52N2 HAPLN3 TMEM245 SYAP1 RNF114 PIGO RYR1 ARHGEF9 GCM2 SNTB2 CEACAM1 HSF2BP PTGR1 CDH23 NOTCH2 VILL GJA3 NR0B1 DISP3 LIPJ ZNF692 PKHD1L1 BSN NNT CATSPERT WDR47 RTTN ADCY1 ZIC1 IFT88 MYORG NDRG3 RIMBP2 HSP90AB1 NCAPD3 NPSR1 ALS2 ITPR2 GLP2R CNOT1 CD207 RCE1 TRO HOXD1 IRX1 IFT52 POLR1A GAK MYO10 CASS4 ACO2 CREBRF TGM1 USP10 S100P GAS1 CLIC2 SLC41A2 SPTA1 CHIT1 BRD10 PDZRN4 CYB5A SLITRK2 CSRP2 GALNT17 DGKK ARHGAP19 COMMD1 FOXP2 KCNK6 FBL RABL6 HDAC1 EPB41L5 MYBPC3 PTGIS PLG FRMD6 EZR ZNF273 CLTC TANC1 NUDT8 FBXL16 WNT5A HSF2 PKLR CCNB3 COL1A1 SPTBN4 PLSCR4 MKRN3 TNNT3 TRMT10B MYCBP2 ZNF410 REV3L MAPT SYDE1 RANBP1 TBC1D5 SGMS1 PEX11B TLR7 CCNJL USP36 P4HTM C18orf63 CFAP61 PLEC MRPS6 RUNX2 IRAK3 RIOX1 NCOA3 ITGB6 ZNF106 CBX4 CRYBB3 LRRCC1 OGFOD1 BIRC6 INHBB RIC3 ZNF780B MAPK8IP2 CFAP161 MKNK1 MITF ZNF473 CREBL2 GPNMB SLC35G1 PPP1R9A MCM8 CISD1 WNT16 PTPDC1 PDE4A RALA LRRTM3 ERV3-1 FZD10 GFM2 HSBP1 ABCA8 FBXO32 SLC12A2 RYR2 PDCL3 SCLT1 SPG11 LARGE1 CDH18 E4F1 KIT TSC2 PHKA2 AGAP2 MIS18BP1 EVI5L GBA2 AFF4 ARHGAP5 BLTP1 RALGPS1 EXOC8 KRTAP1-5 CTNNA1 SEC16A DNPH1 ADGRV1 TSPAN10 GPD2 MRGPRD THBS3 MRPL32 SRPK2 SUMO2 LPP IVD FCRL1 IL1RAP PCSK7 HERC2 MASP1 RASGRF2 KDM2A RTP1 ACSM3 TFPI2 CD226 EPS15 TM2D1 CFAP20 MPPED1 TNS2 STUB1 AK1 PHRF1 BCDIN3D PSMB4 DACH2 MAGEL2 LRRK1 SLC7A8 HNF4A ADAM9 ACOX1 ZIC2 ASPHD2 CUL2 SPRY4 GAA BPIFC ZNF572 KLHL26 SHROOM3 RSF1 AKAP3 CYTH4 FOXB2 EIF2B2 ADK LMTK2 ZNF85 PCDHA5 MUC16 IGF2BP2 ATM GGA2 DNAJC8 PHF20 OGFR TP53I13 PIK3CA TRIM62 MAGEB1 BAZ2B ZP2 NIPAL3 CDK6 HNRNPH3 SIRT7 DISC1 SF3B3 NXPE2 NHEJ1 EEIG2 TCF21 CPM MYO15A TUT1 SPAG9 OR2AT4 ALG2 AP1G1 DNAJA2 PRELID1 ZNF792 DNAAF2 WDFY3 CEP152 CMTR1 LOXL3 SIM1 RPS6KA2 IFT140 UNC5D INTS13 TAS2R50 PRSS55 D2HGDH MED12L DCUN1D5 ADPGK EPHA3 IFNA5 AOAH OR13C4 NSUN4 CHN2 FAT1 SLC16A4 WIPI2 PROX2 ENO4 UGGT1 LSM1 GSG1L JARID2 ZBTB8A AMDHD1 SHQ1 REG1A ANKRD52 MMP27 MARK3 TIGIT GNAS BRME1 SBF2 CARF PCOLCE2 MAP1B COL22A1 MAP3K3 CDH9 COPB1 REPS1 DCC FAT2 COX6C OCA2 CSMD1 RBBP8 MALRD1 OR9I1 SLC43A3 DAGLB DDX49 DNAH3 YPEL3 THSD4 TPO RAE1 ARID1B COL4A1 PALB2 SPON1 FHL3 PAF1 SOX17 RAI1 NCOR1 LILRA2 BECN1 CDK18 NIPBL MAP3K10 PTPRE PLEKHG1 LYPD2 CAPN13 PDHX TTC34 LAMA1 SLC8A1 CYBC1 KRT24 FOXRED2 SMARCC2 GPT2 DCLRE1B P4HA3 PLEKHH3 C2CD3 ZNF671 SPATA2 ITIH4 KLB RNF123 TRIT1 LRRC14B VPS26A MCF2L IRF2BPL NAB2 UNK MTOR SERPINA9 ANKRD61 NHS VPS13A TTC19 IREB2 CFAP92 WDR3 ASB15 NOL11 FREM2 CPE UPF2 KNTC1 ZSWIM2 MAGEB16 TMTC1 GTF3C3 ZNF582 ACTN1 CCDC142 EMCN ZNF197 CSTF1 PCSK9 SLC6A5 PUM1 PIEZO1 RAD54L OR2T6 TRRAP CDC42EP1 OR8B4 GPR149 HEATR5A CCDC180 SV2B TRIM46 SLAIN1 DNAH11 DBX1 HORMAD2 PRMT2IP LGR4 COL5A2 EXPH5 FHAD1 CCAR1 PPP2R5A LPAR2 NMT2 CCDC127 PHF21B IRAK1 CCL15 SLC1A7 PRRX1 TBX3 CLBA1 TMEM38A WNT9B CNKSR3 SRRT H2AZ2 PLEKHA1 DEPDC7 GCN1 PI15 CPNE3 SCO2 CDKN2A DHX57 SH2B3 DERL3 RPN1 MCMDC2 SLC4A7 TLR5 ABCA9 SCAF1 CFAP57 ITGAM IFNL1 KCNG1 RAD23A SRBD1 OR52K2 PIGW DDX27 CDH4 BTBD10 CEP68 AP1G2 RBP3 COL6A3 ATP8B4 FGF5 RALGDS SERINC3 SIRT5 TP53 MAGI2 TPSG1 KLHL12 OR6Y1 FAT3 SEC24C HAUS5 PKD2 MYO16 ZMYM4 MUC4 FOXA2 DTX4 PAQR9 CDC50B GRID2 TST PPFIA1 FCRL2 WDFY4 PCNX1 LSM14A CDH11 IGF2BP3 PPP2R2A ERAL1 SP110 MRPL37 SCN3A CDC42BPA NSD2 OR6P1 NCOA1 AP1B1 MTTP TOP3A MAST1 UTP3 EYA3 ASIC4 OR10X1 BASP1 SDC1 ASCC3 RPS6KA5 VPS37B ELMOD2 SLC7A5 OR10K2 KIF25 CHRNA9 SLC14A2 ANKRD45 CLSTN2 PSMC5 C11orf24 GSAP NCAPH2 EDNRB ZNF48 SENP2 LRP2 OR14A16 GINS4 MYT1 ATF6 INTS12 ANK3 FERMT1 SERPINE1 ZNF239 NLRP1 TRPM7 P2RY12 AGRN MFSD6 CDH16 PEG3 SNX14 PPFIA3 SIPA1L3 DTNB PTPN3 KRTAP4-3 CELSR3 TLL1 DUOX2 PCLO DIP2B DHX37 PPFIBP2 YES1 CACNA1S NRCAM UBR1 KLK11 LHX5 EPHB3 RTN4 TCEAL7 NGEF KLHL30 NEDD1 NDC80 CREB3L3 PRKCZ HIVEP1 ZGPAT DHX29 TSC22D1 OGDHL NGF OR5T3 DNAAF10 PTPRJ SLC5A8 KCNJ4 SLC25A27 IGLON5 APRT GRK1 PARD3B EHD2 OSBPL10 ECEL1 PLTP ASTN1 ROR2 SLC4A8 RBM5 TBC1D1 USP34 MTNAP1 CHST1 P3H2 SIDT2 ZNF213 MED14 VIL1 RPS6KA3 IDI2 DGUOK FAM110B BRIP1 ABCA1 SCYL3 L3MBTL3 DENND3 MYO7B FOXC2 SRGAP1 ITGA7 DDX39A NID1 GALNT2 MYO3A LDHAL6A ANXA2 OPTN DMD SLC5A5 ELP4 BRAT1 SLC9C2 HOOK2 TFEC STS FOXH1 SEMA4A ZNF689 SELP CCDC158 HIP1 ZNF142 ZNF786 UHRF2 SLC2A13 NUSAP1 RIOK1 EVC GHRHR NHP2 TSPAN17 SIGLEC1 PCDHB1 FAM47A CDC40 C5 ILK KCNC2 RNF216 TFRC ZNF28 TRPS1 SORCS2 CLEC6A AHDC1 OR1L3 ZNF485 NSMF NOL4L NDST1 CST9 HECW1 CIMIP2A LAMA2 CEP78 PSMG2 MAP4K4 CACNA2D3 INO80 TULP1 OR4C15 FBXO41 SFTPA1 CNTNAP5 EPHB4 ADAM10 GPR179 SMC1A EYA1 TENM2 BACH2 TMEM200C ADD1 TNC EP400 ZNF875 DENND4B H1-3 ADAT2 PARP1 CEP95 SLC9A6 S1PR4 RGMB CA9 SLC37A2 ZFAND1 MYO9A ZNF608 PEX26 CLOCK LMF2 PTCH2 SLC51A LRRC36 PON1 LPCAT2 NECAB1 GPR85 ITIH6 MAGEE2 MCOLN3 ROS1 GSPT2 FGA SLC4A5 PEX2 SLITRK4 PSD2 UBXN4 EEF1A2 PCDHGA8 HIRA PDZRN3 FBXL6 TMC7 ZNF488 DIO2 BCL7B DPYSL2 OR1J2 SKIL NES UTP20 GPAT4 OPRL1 CAPN1 SMCO1 OR8S1 CUX2 CIAO2A SAP130 ZNF775 ARL9 HUS1B TRPA1 FNDC3B EXOC7 CHURC1 MROH7 COX6A1 CD9 SBNO1 GNA14 THSD7A FHOD3 DOCK4 MLH3 UNC93A RIMS1 CHD8 VPS39 CTNNB1 CLEC14A LONRF2 PDZD8 ST8SIA2 EIF3E MGAT4A POU3F2 DAP CBLN4 THNSL1 BPIFB4 CRAMP1 MYOF SLC5A7 IFNAR2 LALBA NHSL1 ADGRB1 ST3GAL4 CLIP3 LTBP2 IFT74 DOCK2 PTK7 STARD8 SLC26A1 ADGRE2 FBH1 BARHL2 SCAF4 ABCD2 TAS2R1 DDX10 TMEM247 DNAJC28 TSLIG2 PLEKHG4 PSMB11 DIAPH2 TMC8 POLN COG3 GRM1 LRP1 AGL ATP5PF DCSTAMP ADAMTS3 FLNC SLC22A24 MAST2 MYH7 EPHA2 ATG2A PUS1 ACIN1 TRPM3 SNAP91 APOBR CORO1C CSMD3 MYO5B MYO18A CEACAM4 ATP12A SLC35A5 ETAA1 FMN2 DYSF SUPT6H ACAD11 TAT CACNA1F CENPF TCFL5 SALL3 LRRC46 FERMT2 NIN TRAF2 TAS1R1 TAAR5 COPS4 RHAG FSTL1 CLCA4 CCDC22 LRRIQ3 SNAI3 RNASET2 ZNF471 PRTG MUC5B RHCG PPP1R3B HCN3 TNRC18 TMEM186 AKAP7 IGSF3 RAD50 ANK2 LUZP1 DLD SLC7A9 KLHL6 CLEC11A NID2 OR52B6 NEB LOXHD1 ZER1 NCLN EPM2A FMO1 GUCY2C ZNF726 CNGB1 SLC8A2 KIAA1549L RGS22 PRDX6 KLHL28 RTP5 MAP2K2 SH3KBP1 IMMT MYO1B B3GNT2 ASH1L CXCL16 SRARP SNAP29 PCIF1 FN1 FLG DNMT3A GUCD1 PEX10 PDE1C CHD1L AFF3 MYO3B ABLIM2 NCOR2 DENND5A TMEM225 SPACA3 TTLL9 USP24 UTP18 GNPTAB SF3A3 ANKAR GCLC MEF2A SLAMF6 CFAP97 FLRT2 ZNF613 GMIP MCM3AP PEX6 KCNK9 DNM1 MYH13 EPG5 DRD2 EXOC6B UBXN6 ANO7 SYNGR1 MIMS1 JAKMIP1 DGAT1 PDZD2 GPR155 EVI2B ZNF846 H3C7 AOC1 HMCN1 SERPINA5 KAT2B IFRD2 TAAR9 NUP98 USP30 MRPL20 TXLNG USH2A SLC13A3 ZBTB20 CRTC3 ACD ZNF74 ATP2B3 NR3C2 STOX1 ZNF850 ZNF337 FAHD1 MUC17 THADA CLP1 ADAM19 NPR1 IL17RC NPRL2 ERMP1 LRRC57 H1-1 ITPRIPL2 IPPK C10orf90 AIP CACNA1D PYY OR8B8 AKAP1 SGCZ DNAH17 MINDY4 NBEAL1 PCDHB6 MAGEC3 LRRK2 SNX25 ANKZF1 LTK CASP12 ABCA4 MED13L DDX3X TBC1D32 NRDC AMER1 LILRB5 SYNE1 RNF19A TSGA10 GATAD2A NR1D1 DCT ARHGAP32 APH1A UBIAD1 TRIM41 DNAH12 ATP6V1C1 GANAB ZSCAN12 L1CAM PREX2 PPP1R12A SLC39A14 SEMA6B URB2 PCDH15 ZNF626 USP49 HTR2C PRORP SLC18A3 CDYL2 GATA3 ARHGEF26 EIF4A2 GLI1 KATNB1 KL PTPRB OR2B6 ITGA4 MROH8 MTMR4 VIT OAS1 DUSP4 MCM7 BCL11A BATF3 POU4F3 SYCP2 MYBPC1 TAGLN RNF182 ATP13A3 RETREG1 ORMDL2 UXT CACNA1G BEND3 RBM11 SMARCD2 TMEM80 BCAN ASIP CLTA ETV6 OR6T1 B3GNT3 ZNF92 IPO7 TSC22D2 CHD4 NABP2 HEXD ST6GAL2 THAP9 KCNQ3 NDRG4 EID3 AQR ID1 POLQ EBAG9 CHD2 SGO1 NOP53 IGLL5 RB1CC1 NLRP7 GDPD5 WDR13 APOB PIK3C2A ZCCHC4 GAN SETDB1 PIGX MMP17 XAB2 DYNC1H1 BLTP2 WDR49 BRK1 NKAP SRCAP BAHD1 LCN8 LGI2 LRRC30 VPS45 ZCCHC24 STAB1 GRM8 COL4A5 FHDC1 BCKDHB GPAM AKNAD1 EHMT1 SLC35G2 PRSS36 USP50 PCNX4 PPP2R3A CALML6 GTF2A1 TBC1D22A INTU MROH5 SLC35F3 SRRM4 EPPK1 CHRNG PLXNA4 TES PTPRG ZNF234 VSIG1 SPEG GFOD1 THEMIS2 FER1L5 PER2 GYS2 IRX2 DDX60 EWSR1 TUBGCP6 PTPRD ANKS1B CNIH3 ZNF483 RASA1 SAMD13 HEPH RAD21 UBE2A USP32 IQCN KIAA1549 SPATA18 ASXL1 TRPM6 LAMC2 SUSD6 CHRM3 RBM28 ATP2B4 PALLD ZNF143 PCDHB15 SMTN IL1RAPL2 HNF1B FRY AGAP1 ITPRIPL1 CEP128 GPATCH2L KCNC3 TRPC5 PPM1A F8 CORIN PITRM1 RAB31 GPRIN1 MAP3K1 C6orf118 MAP3K5 DDIAS SLC28A3 TMPRSS7 CARHSP1 IL25 ZSWIM3 GTPBP4 API5 ZFPM2 ZNF548 STAT1 PIGS HMGCL CD163 DNAH2 TUBGCP2 DNAH8 AK7 ACSS1 CAMTA2 CALCR MPDZ RIC8A PRRC2B NOX1 HSPA12A CFAP69 PLCH2 LRP10 ZNF793 STRADA SLC24A2 ECI2 MYBPC2 STXBP4 CHPF2 ANKRD17 DLG1 ADAM33 SON CDK2AP2 TOR1AIP1 SOCS3 CAVIN1 TIMM17A CCDC88C PHC1 CCDC150 CCDC172 FCGBP KRT79 SACS WDR26 ENPP5 SLC10A7 SNX29 TNFSF4 DNAH1 HR FAT4 CSTF3 BZW2 TSG101 GJA4 SMG1 NOS1 ULK1 AHNAK HEATR5B SYN3 RASA2 TNR NEDD4 CEP290 PAPSS2 CYP2J2 ARHGEF40 CAPG C7 TRMT6 FZD2 VPS13B KLHL41 SRL RNF213 MERTK ADAMTS18 PDGFD HGF BAZ1A GREB1 NELL1 TRIB1 IZUMO2 ADAMTSL3 ARHGAP45 ERBB2 IFT122 OR56A5 VWA3A UNC80 DNAH14 CD109 MEFV MCCC1 TNK2 SPTAN1 ZNF579 PTPRR COMMD6 RAD54L2 ZNF646 OR5M10 NOD1 TMEM190 NHLRC3 FAM111B BBX RHBDF2 SPATA32 SASH3 PLEKHF2 NFKBIZ CCDC88A OLA1 ASTE1 TNPO3 COL14A1 POU6F1 SAMD9 MYH11 GCNT4 SLC16A7 SLC38A10 CDC42BPB PLLP SOX10 SYP LIMD1 PHTF2 CCDC87 PHLDA2 PPP6R1 RAB11FIP3 ZNF254 PTCD2 FAM184A AKT1 ARAP2 DIP2A TGM3 HECTD1 PLCH1 LRP3 TET1 CNOT2 GRIK2 UNC13A EFR3A CLSPN NWD1 OLFM1 EDIL3 DYNC2H1 DLC1 UGT1A7 CABLES2 TBCK ITPRID2 TNIK ZNF616 ESR1 RPS6KC1 LAMP5 FFAR2 MMP20 UBE2D2 SI KLHL25 SLC36A1 WASF3 TRANK1 CACNA1C CACNA1E POLI SLC37A3 CYP46A1 SCG3 CDH2 CLK4 TET3 PCED1A RNF217 GALR2 TRIOBP TRAM1L1 OR4N2 KIF1A ABCA3 DST ANO1 PHACTR1 TMPRSS11D MOAP1 TEAD2 OLIG3 HOXA10 TET2 FOXI2 COG6 KDM2B ITGA1 COL5A3 PIGB OR6N2 IRS4 ADGRF4 CAPN8 MNS1 CMA1 KDM4D WDR59 SMG8 ATAD5 CCDC80 FANCM FAM81A EVPL ZMYND8 RAB3IP SERPINA4 PGM2L1 GPR21 CNOT12 DYNLT1 OLFML3 ZNF229 KLHL29 LSAMP ACKR3 PPP4R3B BDH1 CELSR2 EIF1AD TARBP1 CCDC66 KIDINS220 TP53RK KIFAP3 ELMO1 SRP19 CBY2 C18orf54 SPTBN5 GALNS RAB28 SVEP1 EIF3A SHH SVIL CC2D2A BOD1L1 FOXO1 ENAM ABCA13 VAV1 PDLIM5 LGI1 PCDHGA10 VPS16 WDCP MSI1 ZMYM2 MUC3A GNG4 SLC12A8 ATG2B RALBP1 ITGB7 COL6A5 LCA5 ZNFX1 R3HDM1 AKAP4 ASCL4 DNAH5 ODF2 CPEB3 BRCA1 NR5A1 TRPM2 MTFP1 POLR1G DIPK2B SCRN1 DENND5B CXorf66 NUP107 DCST2 COL11A1 GRAMD1B KCNQ2 NUP214 ADAM29 SEC23IP MED12 MTCL2 SEC63 ARID5B FNBP1 JPH2 OTX2 LYST OR2AP1 PIGM MKI67 NSD1 ECT2L USP14 TBL1X PAAF1 JAK2 NKAIN2 TP53INP2 ZNF766 NCAN KIF15 FILIP1L MYH2 TOPAZ1 HAO2 RGS8 CECR2 PIP4P2 RALYL ASB17 LRP1B CPLX4 SEMA5A GBE1 H2BC3 NUP155 HTR1A PXDNL NME9 FREM3 COL27A1 TUB COL17A1 NBEA PKD1L1 NAP1L1 ERICH1 CMKLR1 ZSCAN26 SLC28A1 GALC CUL7 MTNR1A PANX3 CDC14A TNFRSF11A DMAC2L AKNA MYH7B NCAPG2 TAF3 FTH1 SLC25A33 SIK3 PPP2R5B TNN POLG2 ZNF326 TRIM56 SLC25A38 CD101 GIPC2 ABTB3 ABCC3 PHF3 MDN1 FUT5 LIFR CPB1 ACTC1 DOP1B PIKFYVE KCTD10 CRHR1 HECTD4 CACNA1A CHD6 RTN4R POLE EVI5 ACTL7A STAG2 CYFIP2 SALL4 MUC2 ELP5 MST1R DCAF8 CCDC27 MEIOC IFT57 ZBTB17 QRICH1 RAD9A SMTNL1 OR4D6 RNASE10 TP63 TXNDC2 PCARE ARFGAP1 NINL CD83 TUBA3C SPOPL POLR2A TMEM237 MYPN WDR86 STARD3 DGKQ POLR3D IL1R1 IZUMO1 OR8H1 ITGB4 TRHR SUN1 HAL TTN MAGT1 SUPT16H SLC6A15 RICTOR SCN7A CDH19 PRPF40B CNST ZNF845 ADAMTS1 C6orf120 MAPRE2 NDUFAF6 MRPS23 ADCY5 SLCO5A1 ERICH2 C2orf15 LRRC8A CCDC9B APOBEC3H H2AZ1 DMGDH FOCAD SRSF1 ACVR1C CPNE6 PRG2 LILRA5 RAD51C STAU2 DHX58 TTYH2 KCNA5 ACTL8 TXNDC11 XIRP2 ZFHX4 SACK1F SH3GL2 GPAA1 LSR DRD4 RAD21L1 PXDN MED15 KRT2 SYT12 ENTPD6 UBAP2L NOL3 OR2G6 FILIP1 VPS4A TRAPPC13 PCDHGC4 CAPN2 NIPSNAP2 DONSON SLC2A9 SLC1A3 TRIM13 ARFRP1 WASHC5 MROH9 LRRFIP2 SPEN KSR1 MGAM KDM4B COL18A1 ZNF696 MUC19 RHOC FZD4 PARP14 ARID2 MEIS2 EVC2 NADSYN1 GPATCH8 JAKMIP3 FABP7 KCTD18 H1-4 RXFP1 ADGRL1 AFF1 CENPI PROX1 PRDM2 PLB1 IQGAP3 SLC4A9 OR5M3 VPS9D1 TVP23A CSN2 TMEM127 ACAD8 SLC25A48 DYNLT2 GFOD2 EIF3L PTPN23 FGD1 CRYBG3 ZNF17 VCAN OBSCN KRT39 SUCO HACL2 BCL9 NFKB2 PLA2G4A

Column: pmed.1002136.s018.xlsx-S6_Table-Unnamed_12
Caption: for this study is provided in S5 Table; somatic mutation data are provided in **S6**  Somatic mutations (SNVs and indels) identified in IBC (n = 22).(XLSX)  Click here for additional data file
Genes (2402): HCAR1 ZFAND1 ABCA4 PHF3 FILIP1 COPS4 ST3GAL6 COL6A2 AP4B1 C2CD2 CYP7A1 CMTR1 RALBP1 ZNF608 CLINT1 IFNL1 CXorf66 TRIM55 COL4A1 UNC80 ASH1L SLC43A3 TXNDC12 CACNA1E RHAG NFKB2 GNA14 GYS2 GFOD2 STAT1 NPVF NCOA3 TNIP1 PIGM TAS2R50 ECI1 CLIC2 UBXN6 TNIK NUCB2 SDR9C7 FN3K CLOCK CARHSP1 MCMDC2 ZNF790 TMEM247 FAM184A ADAM19 TEX15 PCSK7 IL25 ARL9 RALGPS1 MGA CASS4 HMCN2 TRPM6 OR52N4 THEMIS BAHD1 TXNDC2 TULP4 TPRN AK7 SLC28A3 TRPM2 FOXA2 PHF21B PCDH15 RABL6 CSTF2 DCST2 PPP1R9A CPE THSD4 TP53INP2 TRMT10B LRPAP1 ARHGEF9 USP32 KLHL29 COG6 LRRCC1 FOXRED2 KLB UBR7 RP1L1 ADGRE2 FZD10 GAK MARK3 IQGAP3 FMN2 FAT4 CRHR1 GPAT2 HEATR5A IRX2 DIDO1 AFF3 TMEM39B NOTCH2 DTNB CTNNA2 SNX14 PPP4R3B IGLL5 TNK2 OR6N2 WRNIP1 NXF1 CABLES2 RALGDS PALLD L3MBTL3 BRINP2 INO80 SETDB1 SCAP CCDC88C WDFY4 BTN3A1 MMP17 SNX30 SLC12A2 DCLRE1B POLD1 TAS2R1 CLBA1 EYA1 MRPL20 PTPDC1 IRF5 APRT CCDC80 PRF1 TOB2 DRD2 OR2B6 ADAMTSL3 TSR2 MMS22L KDM2A PTPRG TNPO2 TVP23A ADK CCNB3 PPA2 ZBTB16 STARD9 THADA CCL15 STAB1 MAML3 LPCAT2 PIP4P2 ANKZF1 ZNF793 CCDC87 CCDC150 PPIP5K2 CFAP44 ZNF48 WIPF3 BIRC6 SNX29 RAPSN ZNF142 ZNF749 APOBEC3H EHMT1 DLEC1 ZNF28 MEIOC CACNA1S ZNF714 MAGEB16 KCNA5 SPTBN5 SEC24A SKAP2 EVC2 MRFAP1L1 TENM2 GNAS NUTM1 SLITRK4 FCGBP ADCYAP1R1 CFAP20 AGBL2 CFAP161 ZNF254 CCDC27 RPRD2 TNNT1 PTGIS TSNARE1 ARID5B SNAI3 TMC8 PRDM2 FAM133A OR2L8 PDZD2 SNUPN TSGA10 CECR2 PEX11B IRX1 KRT2 TXLNG SRARP MKRN3 GRID2 CDH23 TCHH CCDC136 ELMO1 MROH5 OAS1 TLE3 AGAP1 MAGEC3 MROH8 ZNF613 RIPK3 WASHC4 MAP4K3 OR6K3 DNAH7 UTP3 SLC25A27 ILK VGLL4 ATF6 IMMT AGAP2 CUL2 NCOA1 CHD1L L1CAM MTBP ICOSLG APH1A OR2AP1 TMEM132C MYO16 NGEF NGF TRPT1 NDRG4 MYH13 SLC26A7 LRRC30 FCRL4 ZNF467 EZR SLC22A24 BAZ1A ITPRIPL2 PXDNL CLPB KIF1B FUT5 MYO1G EFHC2 KCNMB4 TPSG1 PES1 OR2AT4 LSAMP RXFP1 SIRT5 TRIM62 HAPLN3 PBK DDX43 EML6 TMSB15A UPK2 OR10K2 NCAPD3 CLRN2 CR1L POU6F1 CLASP2 MCM3 CYTH4 GALM CCDC9B F8 AKAP1 SHQ1 C2CD3 CREB3L3 CPLX4 TP53INP1 FOXP2 PRRC2B MYCBP2 NSD2 ABCA3 NOL4L ZNF106 TSPOAP1 INTS12 GDPD5 PROX2 TAF4 ITGB4 SOX5 MUC19 OLFML3 GAA TAF4B SLC6A5 IPPK GRK1 ST3GAL4 UBIAD1 SOCS3 KDM4B SLC8A2 SPEN GPR149 KAT6B RPS6KC1 CCDC66 RIMBP2 TET2 NUSAP1 VWA3A ARID2 FABP7 MATR3 KCNJ4 FAM110B DIPK2B PLA2G4E DGAT1 GALNTL6 TRPC5 SEC16A FAHD1 AGK PALB2 ABCC5 RNF114 OR9I1 ABCA13 GPATCH8 SUN1 PIAS4 OR52K2 CNOT12 TRIML1 SEC14L6 FRY RNF216 RTL10 ANKRD52 WDR47 FBXL6 SRCAP SLC51A MCF2L GKN1 NEDD1 YLPM1 FZD4 SIGLEC1 SH3PXD2B DGKK UNK MYH4 UBE2D2 ZNF775 PDZRN4 SYT8 LRRFIP2 CATSPERE ADAMTS1 FAM53A PLG ATAD5 IRAK1 GOLM1 FTH1 NLRP5 USH2A WIPI2 ESR2 DLD PEX6 REV3L NDRG3 HYOU1 DMAC2L TRPS1 NAP1L1 EVI5L GPAT4 NLRP1 ALPK3 SEMA3D KRTAP4-3 DCTPP1 ST3GAL2 PPP2R3A CATSPER1 CSRP2 EGLN3 POPDC2 COL22A1 FOXK2 SMARCA2 PLCG1 ERCC6L2 ASIC4 HHLA2 SLC5A7 NUP107 XAB2 MRTFB RBBP8 TNR HELZ WDR13 NEFM FBXO41 DENND3 DAGLB ENTPD6 PRMT2IP IQCN PTBP3 GGA2 GHRHR PPP2R5B RBM5 EEIG2 SLC25A12 KIT ST8SIA2 SLC35A5 APOB PLXNA4 AGO2 TMEM237 FOXH1 ASTN1 KMT2B CFAP61 ARRDC5 HSPB3 C9orf78 SLC13A3 VSTM1 LAMP5 WASHC5 TRRAP MYO3A DCLRE1A ABCC3 GAS1 KIF20B ST6GAL2 ACTRT1 NPAS1 LDLRAD4 PLEKHA7 HAO2 SLC7A7 PPP1R3B PKHD1L1 PCDHGA3 BRDT ANKAR GATAD2A UBAP2L PGM2L1 BRCA1 OGDHL CERS5 KRT71 SCN5A PAG1 EFR3A IFT52 CAPN8 LONRF2 CPEB2 MGAM NR1D1 COX6A1 MYOF SLC7A5 PRXL2A PHLDA2 NID2 NCOA6 KIF15 LCT GRAMD1B RPAP1 SPATA32 PPP3R1 SHARPIN OR10X1 BRWD3 MPDZ NOP53 CDK6 LONRF3 BAZ2B ZCCHC3 RFX5 GPR155 SRL IL1RAP GCN1 LRRD1 DCSTAMP ACAN HOXC12 FBXO7 KLHL30 ACTC1 TTN DISP1 ATM EIF3E TCTN2 SMC1A IFNA5 IGF2BP2 MTCL2 SLAIN1 ANK3 USP10 VPS41 TAAR5 RASA1 IREB2 SON TULP1 GPNMB SH3KBP1 GAB2 ZER1 SPEG TMEM80 NEB SYTL4 DNAAF2 PARD3B LMF2 ITPRID2 ALS2 SLC2A5 CIMIP2A CCNT2 PAPSS2 OR5M10 YAP1 PAF1 CORO1B ZNF197 DENND4B LILRA5 RGMB LSR FOXI2 C4orf33 SBF2 MGRN1 GLYR1 SKA1 COL27A1 DYNLT2 SAMD9L ERCC3 TRIM24 SDK1 PHRF1 LUC7L3 DNAJA2 BSX AEN MAGEB1 IRAK3 RASA2 OCA2 MYH7B TUBA3C EXOC7 ITGB6 RBM14 AP1G2 SHOC1 IZUMO1 ASCC3 RBMX RIOX1 KIF1A BTBD10 ZNF846 LIG4 WDR17 ST18 ANKRD40 CKAP5 KL HSBP1 AP1B1 SLC9A6 TNFRSF11A RFX1 TCIRG1 MAGT1 COL3A1 AKAP3 HDAC1 PIGB SELP TMEM8B CTRC ITGA4 LOXL1 SRSF1 SCAF4 MED15 VPS9D1 EBAG9 SNRK EPS15 ABCD2 HEMK2 TRPA1 SLC25A33 CA9 ZNF548 GNPTAB ATP2A3 PHTF2 CEP78 SESN2 TES LALBA STAU1 TSC2 SBNO1 ADAM10 POLR3D MADD STRN OBSCN CRTC2 CACNB1 AMBP E4F1 CLSPN CDH9 POU4F3 PLXNC1 ABCA1 MMP20 PCDHGA10 SERPINA5 ZNF471 SOX13 CDH1 NHLRC3 ATG2A SLC41A2 BOD1L1 FBXL16 RBM11 RAD54L2 GPAM PARD6B MADCAM1 MED1 EXT1 TLL1 API5 GPD2 IFT140 KLHL24 EXPH5 EXOSC3 IGSF3 RIN3 SYDE1 DHX32 NCOR1 AKAP12 NCF4 MLH3 BZW2 CDC42BPB COP1 NHP2 ZBED4 FZR1 IKZF1 KRTAP5-5 PLA2G4A SCAF1 DLL1 GK P4HTM PLEKHF2 DHX29 GRIN2A IL1R1 ADAM33 MROH2A FREM3 SEC23IP SLAMF7 BRAT1 BATF3 SERPINA9 ECI2 MERTK CYP46A1 ANKRD6 OR14I1 SOX10 HAUS5 MYO5A DDX3X MUC4 NLRP11 HSF2BP ZNF671 PXYLP1 ZNF432 MFSD6L SLC25A18 KDM3B SGO1 ZFHX3 MAP3K10 TAT PROSER1 SWSAP1 ZNF239 IRX5 CHRM3 EP400 TUT1 ANKRD17 ADAM9 NLRP7 PDE4A COL4A5 RFTN1 GMCL1 MMP8 RRAGB MTNR1A C8orf33 NPPB EPHA2 PLSCR4 PCDHGC4 CDH2 VCAN MANEA ZBTB18 ADGRF4 MUC5B PRRX1 BANK1 CXCL16 SH2B3 PPP1R16B MACROD2 USP49 IL16 KIF5B ATP6V1C2 RPS6KA3 CPM GSG1L PCDHB14 GALC MAPK8IP2 KYAT1 BRD10 RAB11FIP3 OR14A16 MAPK4 CDC27 RGS22 TMEM231 ZMIZ2 NDEL1 FCRL2 YPEL3 EPM2A SF3A3 KRT12 NMUR2 SVEP1 SOX17 POC5 APBB3 LENG8 GPR21 RNF19A ERLEC1 CCDC127 D2HGDH PON1 DTX4 APMAP HTR3A TCF25 ASB17 CCDC88A NR4A3 EEF1A2 GSN SPHKAP ZNF326 FAT3 PRTG PRORP CASP12 SRPK2 SHROOM4 NHSL1 CORIN DMXL2 TSFM CDH4 PIK3C2A SYN3 MCM8 EPHB1 FRS3 DNAAF10 EPPK1 LGALS3BP C11orf24 RBP3 EIF3F ZNF697 NID1 MYO9A TAF3 ZNF407 OGFOD1 MSL2 MED13L HOXA10 TAS1R1 GMIP MRPS6 TAS2R7 MTCL3 ETV6 CYFIP2 CHD4 RAB3IP GATA3 EML5 SMTN EPG5 SIM1 GPR137B DPYSL4 TSPAN10 CD9 PTGR1 SZT2 EVI5 GRIK2 CALCR SLC22A16 P2RY12 SPTLC2 SLC8A1 KIDINS220 MUC16 SCLT1 ASXL1 CRYBG3 TEK ARHGEF33 MFSD6 DNAH6 PLEKHG1 TOR1AIP1 INSRR UGP2 IRF2 ACAD11 DOCK7 C6orf118 CSN2 LYPD2 IGF2BP3 TBL3 HSF2 BRK1 OR5M3 CELSR2 NME9 DPY19L4 KRT84 RHBDD1 SLITRK2 MYBPC1 PSMG2 SUPT16H ZP2 VPS45 LGI1 TTLL6 CCDC180 TEX22 SAMD13 TNC ZNF766 DBX1 GP5 HERC1 AHNAK2 SLC2A13 FGD1 FNDC3B FBXO34 PRSS36 PCDHA10 PRSS55 GPR107 ZIC2 CNTRL MSI1 MRPL37 NAA35 DNAH1 PGBD5 MAP3K3 DENND5A GALNT5 RIOK3 GALR2 ENTPD8 ID1 EXD3 PCNX1 MOAP1 CNKSR3 CNTN1 ADAMTS3 ITIH6 ENPP2 TCEAL7 NEMP1 RAD23A PLEKHO2 UBQLN3 DNAH10 B3GNT2 PTPN3 DNAJC8 MYO10 SLC1A3 BAZ1B MALRD1 TAF1L SPSB3 PRPF38B INMT ARID1B ADAMTS18 RND1 ZNF385D CEP350 AP3M2 ACAD8 AP3B1 PYY COL18A1 MAPKAPK5 C2orf15 CD163 CREBL2 SLC1A5 NDC80 DHRS13 EWSR1 VPS35L NIPBL SHROOM3 ZNF814 TTC7A ACO2 DCAF12L1 RASGRF2 COL4A6 DNAH2 RANBP2 SNAP25 CES3 CHD7 SRGAP1 INSR UTP18 MTFP1 CDH18 SH2D2A UPRT LIMD1 SV2B EPHB3 SLC16A7 RAD51C PCDHGA8 LMTK2 VPS13B STUB1 DHX36 ESR1 PIK3CA LRRC46 NDFIP2 RIC8A NKAIN2 SARM1 SYNGR1 DIP2A DCT PARP1 AFG2A GUCY2C ZNF486 SPRR3 HMCN1 NR2F2 TLN1 NHEJ1 SPOPL CEACAM4 PAK6 CREBRF MMP27 PHPT1 CDC14A SACK1F NR3C2 CD1C NPAP1 CHPF2 KCTD10 TMPRSS11D DPYSL3 PCIF1 IL4R RPS6KA2 TUB NPRL2 FAM111B GPRIN1 IPO7 CAPZB OR10R2 EIF4A2 GTF3C3 H3C10 CD101 TBC1D22A LPAR2 SLC12A8 SIGLEC15 RNF123 USP26 CMA1 GUCD1 ROS1 UBR1 HACL2 ZFHX4 ZNFX1 DDX23 FREM2 CYB5A RNF182 CLEC14A JAK1 ERMP1 DNMT3A CFTR SUMO2 MAN2B1 CDC42EP1 CPAP PHKA2 PIGX CLTA VIT PPP1R12A SLC9A3 RNASE10 GRK2 ZBTB8A C5 NINL AOC1 SPECC1 SIK3 GALNT2 DOCK4 SEMA5A GCNT4 CD226 LRRC7 CACNA1G ZNF572 ZNF92 ALX1 DIAPH1 PCDHB15 TSPAN4 ACTL7A CYBC1 CSMD3 ULK1 SPATA2 MCM7 CHRNA9 DERL3 SLC7A9 TAF9 CEP95 BCL7B GON4L ARB2A PRDX6 PDCL3 DIP2B ITPR2 PPFIA1 MTTP HNRNPH3 MAPT HAGHL WDR26 TLR7 MITF THBS3 OR8H1 POLG2 NARS2 PIKFYVE NIN SRSF5 KERA FSTL1 BDH1 CNIH3 PPM1D SCN4A ZMYM4 ADH1B CD22 GPR160 SLC39A14 CHD8 KCNC3 RANBP1 ZNF446 CIC THSD7A AKAP7 TLE6 CNTROB XYLT2 OLFM1 DUSP4 EID3 SFTPA1 MED12 HCK DGKQ CSMD2 CHN2 PHC1 CCDC142 TUBD1 C1orf198 ADGRL1 TBC1D1 CACNA1D BARHL2 HORMAD2 LRP5 OR4N2 BCL11A KITLG SUCO UNC5D ZNF273 NAA15 MYH1 ERV3-1 ITGAL RTTN CCNJL RALGAPB SERPINA4 AFF4 PRKAA1 ANXA2 FSTL4 STARD8 PHACTR1 TMEM100 PLEKHH3 WNT5A TGM1 KCNK6 NCLN DSCAM RTN4 TET3 NKAP SLC6A15 INTU LSM1 H3-3A NR2C1 NCAPG2 PCLO RHBDF2 ITGB7 RETREG1 CDH22 C18orf63 KCNK9 ZNF189 C14orf93 P2RX4 MIMS1 PRPF40B PTEN GCM2 MUSK AKAP4 SNAP91 SLC35G1 FRMD6 PTP4A3 TIMM17A LRRC36 GPR179 CSNK1G2 LENG9 TRPM3 ODF2 PAGE1 IRF2BPL KSR1 FAM53C EVPL POM121L2 MPPED1 SLC17A2 WWOX GJA4 PHTF1 DNAJC11 ATRX TRANK1 DOCK2 CPEB4 KCNG3 MAP2K2 ACVR1C FANCM DLG1 FHDC1 CBY2 LARGE1 CPB1 SNTB2 TMEM221 LTK MCM10 ZNF704 ERCC6L COMMD1 IFNAR2 PIN4 AMER1 LILRB5 LAMC2 FNDC1 TOPBP1 INVS SALL3 TSLIG2 BECN1 SORCS2 SMCO1 VPS37B ZNF689 PUS1 OSBPL5 TRMT1L NXPE2 SUV39H1 CNOT1 OSCP1 URB2 SMAD4 TSPAN17 FHIP1A DOT1L ENPP5 OLFML2A ZSWIM2 POLN KIF25 HEATR5B ZNF646 NBEA CSMD1 FILIP1L H3C7 DGUOK TSPYL2 PIP4K2C GPATCH2L COL11A1 C12orf60 BACE2 CACHD1 MACF1 DNAH14 SLC26A4 TEAD2 ANKRD50 HTR1A NR0B1 MCCC1 HUS1B STOX1 STARD13 HCN3 OR4X1 TBX22 CD207 STAU2 ENO4 COG3 ZFPM2 DENND4C FCRL1 SGMS1 TFE3 TFEC RAE1 SEC24C LRFN3 NOL4 OR4C15 HTR2C SLC7A8 ENG CAMTA2 ARHGEF4 TCF21 QRICH2 SNX25 SALL4 RIMS1 PSMA3 PSMB4 HECTD4 PSMC5 ITIH4 ZNF74 ITGA9 SCARB1 PCNT ZFP37 ZNF726 OR6T1 LIPJ DAP TMPRSS7 ARFGEF1 INTS13 RUNDC3B AFF1 SF3B1 LAMC1 B3GNT3 MESD EIF5A2 NCAN CLP1 FZD2 RPTOR NOL3 SMYD4 BLTP1 TP63 ACSS1 SLC9C2 ZGRF1 REPS1 ANO7 RBM10 NPSR1 BUB1B LOXHD1 ADD1 TRIM46 GBE1 SPAG9 NRDC FRMPD1 GRAMD4 C16orf89 CLTC FAT1 PTPN23 FAT2 OGFR BBX LCE1B DNAH11 SLC35F4 SCRN1 CEP128 LIFR DNAH5 MINDY2 MRPS23 UGT1A7 IFT88 SUGCT CEP152 GLUL GJA3 VPS16 KATNIP HERC2 WDCP LILRB4 PTPN13 CYP4F3 BEND3 CFAP92 TP53RK PLXNB3 MAST2 HOXD1 KCNQ2 OR7G2 ATP12A RCE1 CCDC146 DNAH8 H1-4 RAD21L1 PTPRM NWD1 CDK12 EPHA3 SLC10A7 VPS4A MYO1B MLKL PDE7A MYO3B ACKR3 ZNF85 POGZ FSIP2 DVL1 DYNLT1 EMCN FADS6 PRG2 RNF213 RGS4 DHX37 OR6K2 CDKN2A JSRP1 PCDHB12 COL6A5 PDE3A FOXB2 PPM1A TMEM200C NOS1 NCAPH2 SEH1L ARHGAP5 LRRK2 TBL1X AKNA FLRT2 FBXW8 NFKBIZ ZNF845 RIOK1 SLC5A10 CD1A TXNDC16 POLE CA12 TNN RAG1 OLA1 OR2T6 TLL2 CAPG PPFIBP1 HOOK2 ITGA1 FUT8 STRADA RHCG DDI1 ZSWIM3 ARHGEF26 NADSYN1 DDX60 SLC35G2 SLC24A2 OR10G3 L3HYPDH CCDC157 USP24 CUX2 CEP104 CDH19 ARFGEF2 NLGN4X RALYL SOWAHB CACNA1C SLC37A3 DUOXA1 FLG PTCH2 CHURC1 KLHL26 GTF2A1 SLC5A8 PCSK9 ZSCAN32 NUDT8 HROB ERICH1 GBA2 UBXN4 EIF4A3 MYORG NNT SCN3A PDLIM5 OR1L3 RFC2 BRIP1 UNC13A DDX39A CMYA5 HIRA MEF2A OR2G6 AIRE CARF H4C6 DNAJC28 DDX27 PKD1L2 ARNT2 GPAA1 FAP RBM28 MAP3K1 EDIL3 UNC93A PIGS TIGIT VN1R4 GYG2 HIVEP1 ALDH9A1 TMTC1 ZNF696 CRYGS UTP15 COPB1 ADGRV1 LRRK1 ADPGK TRAF2 MTNAP1 ASPHD2 BMPR1B DYNC1H1 LLGL2 FMO2 ACOX1 PAAF1 BAP1 SRP19 BPIFB4 NEDD4 KRT79 SYNRG ERBB2 PTPRJ MKI67 DACH2 KAT2B ACIN1 F13B RS1 ZC3H10 CEMIP GRM8 CD109 ABHD12B DNAH12 ANKRD11 TCF12 SLC26A1 PITRM1 STIL SF3B3 TNRC18 PDE6A COL6A3 APOBR BCKDHB H2AZ2 DNAH3 MAP3K5 OR8S1 RAD21 LRP1B RSF1 ARFRP1 REXO1 ZGPAT NHS RNF26 ECT2L F12 OR6Y1 KRT24 UQCR10 PUM1 ACSM3 HAL APAF1 ARID1A EZH1 LAMA1 SEMA4A SRRM4 EIF2B2 DNPH1 H1-3 TLR5 NUP214 SUSD6 TET1 MTMR4 HERC3 CMKLR1 CORO1C ABCA10 AP5M1 RYR2 CARMIL2 HIBCH GLP2R ATP2C2 ZNF626 UBAP2 TECR MAML2 SYNE2 MYH2 FSCB ATP2B3 PLCH1 CA8 PDIA5 CHRNG EVC MUC17 CMTM2 USP30 PPFIA3 AKNAD1 SYT12 MKNK1 DDIAS AMDHD1 SLC16A5 FMOD DPYSL2 YES1 RAD54L ALB FAM217A DENND5B LHX5 GRIN3A CSRNP1 ABCA5 CHRNA1 AQR DNAH9 SLC4A7 DMRT2 SPHK2 CACNA1A BEX1 DAPK1 SPON1 KLHL6 P4HA3 DCUN1D5 TNS2 ATP8B4 MAGEC1 STAT4 CNTNAP2 OGDH GALNS MEFV POLR1G BASP1 GLCCI1 AAGAB PLK2 ABTB3 MYBPC3 CARD11 REG1A SACS NES ERAL1 CHST1 TAS1R3 ZKSCAN2 YTHDC2 USP13 RAI1 GIPC2 IGLON5 SLC38A10 OR52B6 MEX3C BMP5 FZD7 TP53 POLQ INHBB FN1 PPL KDM2B COL5A3 CENPI DCAF8 TANC1 PLCH2 LCN8 CRY2 PARP14 KCTD9 EEF2K BTBD7 STAC2 CCDC22 RUFY1 CD83 UHRF2 GAN FERMT1 HEXD RPN1 ZIC1 PLTP OLIG3 PDZD8 PSMB11 CCAR1 TMF1 LPCAT1 FAM81A WDFY3 SYNE1 GSPT2 ZNF280B AOAH RBFA PGGHG DPP9 CIAO2A SCUBE2 MCM3AP H1-1 LDB2 PHF20 OR8B4 PLEKHA1 FMO1 DST UBASH3A RPS6KA5 NXPE4 CST9 KIF26A MFRP COMMD6 DONSON SCO2 NAA50 KRTAP1-5 SLC7A14 SPMIP4 ZNF17 TMEM225 ZCCHC4 MAGEE2 PCDHB6 PABPC5 PCDHB1 OTX2 CRTC3 IK CLIP3 NAB2 DMD MEIS2 NET1 SEMA3G RIC3 KIAA0232 JPH2 TXK TBX3 TTLL5 ZMYM2 MYH11 EPB41L5 KRT39 TAGLN PHLDB1 SLC25A48 IL17RC USF3 C9orf40 AHNAK KLC2 LPP CAVIN1 ANKRD42 ZBTB20 RINL SLIT1 RAD9A CCKBR TFRC ECEL1 FOXO1 VAV1 RRS1 SPNS2 RAD50 POU3F2 IFRD2 ROCK1 SIDT2 UBE2A PDHX TTLL9 LRP10 POP5 IDH3A NRG1 CHKB C6orf120 ADGRB1 ATG2B IFT74 SULT1C3 SMG1 KBTBD2 CUL7 KIAA1210 ANKK1 CNTNAP5 TBC1D5 TBC1D32 CARD10 SPTAN1 GRIK1 AGL CHIT1 PLA2G4F THNSL1 IAH1 SLC28A1 TGM3 PIP4K2B KNTC1 QRICH1 NSD1 BTBD9 ACOXL TRAPPC13 TPH1 SI PLEC NUP98 ASIC5 CSTF1 RAB31 TARBP1 ZNF213 S100P FGB MYO5B SLCO5A1 CISD1 TCEANC CAPN2 VPS39 CSPP1 OR11H6 COL17A1 DOP1B TM2D1 C18orf54 RAPGEFL1 RNF217 RASSF10 PCDHB5 DYNC2H1 STS SLC25A38 IVD XIRP2 TTYH2 EPHB4 PLPPR5 EDNRB EIF1AD OR51L1 HSPA12A SRRT PLB1 OR5T3 SCN7A PRR14L ARHGAP45 OSR2 DNM1L CEP290 IGF1R DUOX1 SENP3 CDC40 SPATA18 CCDC33 PTPRD CACNA2D3 SPACA3 SEMA6D GFOD1 TANC2 LUZP1 CLSTN2 MROH2B ITGAM ANK1 SLC14A2 VWA3B IRS4 BPIFC MRGPRD HFE TMEM186 CEACAM1 TRIM56 CYP4F11 TTC34 SLC22A10 RYR1 MUC2 STARD3 RALA EHD2 BLM ITGA7 NOL11 H2AZ1 SLC25A47 C10orf90 CCDC172 TNNT3 TRIOBP AHI1 OR2L5 SLC1A7 CALM2 STAG2 USP14 PSD2 CFAP69 PAQR9 HTATSF1 RIC1 ELMOD2 NDST1 CPEB3 ZBED5 GFM2 ZHX3 R3HDM1 VPS13A FLNC SAP130 DSE CTTNBP2 CEP72 DCC RTN4R NIPSNAP2 LDHAL6A GALNT17 ZNF496 OSBPL10 MYPN ORMDL2 MIS18BP1 PPP2R2A FHL3 ELP4 TCFL5 ITGB5 NPR1 SPTY2D1 ZC3H4 LRRC41 MST1R TST CTNNB1 CEP68 LRIG3 SHH EVI2B ZNF184 FOXC2 TUBGCP2 CSTF3 BLTP2 GPR6 SMG8 MAST1 SYCP2 LYST SACK1G NPHS1 ZNF692 DUOX2 RYR3 SNAP29 ZNF485 MED12L USP34 RELN PTPRB PAK3 WNT9B PIEZO1 ADCY5 SKIL RTF2 NIPAL3 ZCCHC24 UTP20 NECTIN3 AKT1 ALG2 SLC23A2 DNM1 TRIP12 CALML6 CDK2AP2 RGS14 LRRTM3 PPT1 TENM4 TOGARAM1 RAB28 SMARCD2 HECTD1 TRIB1 PER2 CNST CLIC5 SH3GL2 RENBP SPRY4 WNK4 DDX50 VWF GPRC5C ADAT2 GPR34 PPP6R1 MYT1 RPL3L PCARE ZNF483 LRRC28 TRIM41 COL14A1 XXYLT1 OR56A5 ATOH1 NOD1 KIF16B FHOD3 PPP1R15B PLEKHG4 ETAA1 ASXL3 CCDC158 CFAP57 CDK18 MNS1 LRP1 RAB5C TMC7 HMGCL MYH14 ZNF229 CAPS NELL1 LRP2 MED14 SENP2 STX6 CLEC11A GRM1 SLC16A12 AK1 CRYBB3 SPAG16 SCYL3 PKD2 CFAP97 FNBP1 NECAB1 DOCK3 SYP WDR86 BCDIN3D WDR49 NMT2 CLC BCAN NEK8 KIF6 ZNF616 FFAR2 FHAD1 GCNA HDAC7 HEPH TBCK PRMT8 SMC4 SAMSN1 P3H2 PROX1 NSUN4 CAPSL FOCAD PIGW OR1A1 CATSPERT DDX49 SPTBN4 FASTKD2 PDZRN3 GTPBP4 WARS1 ABCA8 RB1CC1 IFT57 RBM3 ZMYND8 EIF3L OR1J4 GJD2 SPATA12 GPT2 THAP9 CPNE6 KIFAP3 SCAI SGCZ MMP13 HTR6 WDR27 EIF3A CAPN13 AHDC1 STING1 SDR42E1 GSAP NWD2 MYH3 EYA3 DNAH17 NRCAM TRIB3 SKOR2 SWT1 ADAM29 CYTIP CACNA1F CHD6 HECW1 ERICH2 ARFGAP1 ZNF234 USP1 KLHL12 KCTD18 CDC42BPA RUNX2 RBM6 ZNF850 ZNF410 PKD1L1 JAKMIP3 CNGB1 TRO CDH16 PEX26 WDR3 ADAD2 OSBPL1A KLHL41 RTP5 SPRTN AGRN KCP ACAD10 TUBGCP6 RNF167 C11orf91 DLC1 PRKCZ SCRIB ASB15 MUC3A SERPINE1 ZNF875 MINDY4 SLC4A5 PLCZ1 OR52N2 HSP90AB1 H2BC3 TDP1 PCNX4 XIRP1 ANK2 BSN GLI1 ZNF473 KDM6A FBXO32 USP36 CCN4 PIRT TRPM7 ARHGAP19 SPG11 DHX58 POLI DRD4 KCNH3 PLLP CAMSAP1 ZSCAN26 KLHL28 FAM193A WASF3 PPM1G TKTL1 PDE1C ADPRHL1 ZNF780B LTBP2 KCNH7 ZNF569 SDC1 KIAA1549 SPNS3 ARHGAP20 THEMIS2 ATP6V1C1 MAGED1 GET4 CTSA COL1A1 KLHL25 SLC37A2 PPFIBP2 BRPF1 PKLR BRCA2 ACTN2 CHD2 MDN1 COL5A2 RICTOR QPCTL MYO15A NOX1 IFT122 SVIL NVL SYNJ1 USP50 GARNL3 NCOR2 TUBGCP4 DIAPH2 CELSR3 C1orf52 ACY3 LIMK1 TRIM13 KCNQ3 NPC1L1 TNFSF4 DOK6 TP53I13 ADGRG4 NF1 FBXL7 PCDHA5 CGAS PPARA ZNF518B SEC24D NAMPT DPP4 SLC35F3 JAK2 MYO18A MAP10 ZNF337 LOX TMEM38A ANKRD45 CLEC6A FERMT2 IL1RAPL2 SLC12A3 SIRT7 TSC22D1 VPS26A SPTA1 ZBTB10 ACD LCA5 ACTL8 AP1G1 LAMA2 SCML2 PREX2 WNT16 TTC19
